Gene lists read by software from the paper's tables and supplementary files (Rummagene). Names were converted to human gene symbols, whatever the organism studied; row order is not kept.

Genes (99): CREBBP, NOTCH2, RPS6KB2, EIF4EBP1, PIK3CD, BRAF, RBPJL, EIF4E, EIF4E1B, NOTCH1, DVL3, LFNG, DTX1, HDAC1, IGF1, CTBP2, DDIT4, AKT2, PIK3CA, INS, HIF1A, AKT3, EIF4E2, ADAM17, RPTOR, RPS6KA2, PIK3CB, PSEN1, DTX2, SNW1, JAG1, MAML1, PIK3R2, DLL4, MLST8, PSENEN, NOTCH3, RICTOR, PRKAA2, DTX3L, VEGFC, RBPJ, RPS6, CIRSR, APH1A, ULK2, MAML3, PSEN2, EP300, VEGFA, DLL3, PTCRA, HES5, STK11, STRADA, CAB39L, DTX4, RFNG, AKT1, PIK3R3, RHEB, VEGFB, KAT2A, HES1, RPS6KB1, MTOR, VEGFD, TSC1, PDPK1, MFNG, RPS6KA1, PIK3R5, PIK3CG, NCOR2, HDAC2, MAPK1, ULK1, DLL1, PIK3R1, DVL2, CTBP1, KAT2B, JAG2, PGF, DTX3, MAML2, EIF4B, CAB39, NOTCH4, RPS6KA3, DVL1, RPS6KA6, NUMB, NCSTN, ULK3, TSC2, MAPK3, PRKAA1, NUMBL
Column: 12859_2020_3756_MOESM2_ESM.xlsx-Genes-Gene_name
Caption: a binary matrix of 47 GO terms and 99 genes (Fig. 3; Additional File **2**)  Additional file 2. Reconstruction of known pathways with 47 GO terms and 99 genes

Genes (443): VEGFC, MEAK7, VEGFD, IL31, RPS6KA1, IL11, MAP1LC3B, PIAS1, OR8B3, STAM2, CLEC10A, FNIP1, BCL2L1, IL32, CAB39, EIF4E2, C10orf67, RPS6KA2, MCL1, MAP1LC3B2, SOCS2, DNLZ, KLRB1, LGALS9, SECISBP2L, C1orf141, IL34, IL36R, TBCK, IL18BP, IL16, TRD, GTPBP8, IFNE, CD200, IL9, BATF2, IFNA16, IL5RA, BRAF, CRP, DEFB104A, STAT5A, PRR15L, IL21, IL3, TINAGL1, TBX21, PDCD4, BCL6, IL17RC, IL17D, CLEC4C, IL17F, EPOR, MTDH, SIK3, PPP2R3C, MTOR, IFNA21, LILRA3, CRTC2, GNE, PTPN6, CIP2A, IFNGR2, BATF, SPRY2, LY75, CLEC6A, LCE3E, LIFR, BBLN, LIF, HDAC11, CISH, KIR2DS2, CBLC, IL2RB, TSC2, CSF2RA, NFKBIL1, IRF9, CAPSL, RPS6KA3, EIF4EBP3, DDIT4, BATF3, KSR1, IL40, MAPK1, EIF4E1B, MAP3K9, MAPK15, SPRY1, IL19, RPS6KB1, IL13RA1, SPRED2, IFNGR1, IRF1, CLEC7A, KCNH4, IFNL2, IGFLR1, PTPA, TNS1, OSM, ZC2HC1A, RNF114, SUMO4, IL36G, LAG3, RHEB, DENND1B, IL4R, TMED1, BTNL2, TCIM, ACKR2, EIF4EBP1, IFNAR2, STAT5B, DEFB4B, C2orf68, BTLA, EFHB, CTXND1, CD209, CD163, IFNA6, GHR, GRB2, TBC1D7, MYB, CSF3R, CSF2RB, ZNF425, TIGIT, PIBF1, CDK16, RPS6KB2, IL12RB1, IL2RA, ULK1, AKT1S1, SOCS5, CLNK, IL9R, ULK2, EIF2B1, ZNF622, SOCS4, IL12RB2, IFNA10, LRPPRC, PHLPP2, IFIT2, PIAS3, STAT1, IL27, PIM1, MAPK3, IL20RA, CXCL8, IL20RB, MARK2, IL17C, TSC1, GIMAP4, STAT4, MISO1, SLC12A9, EOMES, FOXO4, KCNH8, IL33R, IL6, TSPYL2, ZNF641, FBXL19, PTPN22, IL36RN, CAB39L, CREBBP, STK11, IL7, MTR, CD69, IRF4, DEFB4A, IL22, STAT3, IL31RA, FBXO32, IL15, MPL, BRSK1, PRLR, PSORS1C1, FNIP2, IL12A, FOXP3, ATG13, IFNA1, IFIT1, IFNAR1, VSIR, ZNF436, CD101, THUMPD3, IL11RA, PRKAA1, IKZF4, IRF8, BTN3A2, EIF2AK4, TSLP, NFKBID, LILRA1, IL12B, EPO, CSH1, LRRC31, EIF1B, IL4, EP300, VTCN1, TRIM63, IL1RN, NUAK1, TPO, ANKRD40CL, CLCF1, CLEC11A, IL2, MLST8, WDR45B, SPRY3, PRL, SPRY4, LGSN, IL21R, TPSD1, IFNA13, BNIP3, IL24, IFNA7, ATG101, IL17RE, IL7R, JAK1, IGF1, CD160, SOCS1, CRTC1, ZNF280C, EBI3, LEP, NFE2L2, ZCCHC3, PIM3, RPS6KA6, ARMH4, S100A7, THSD4, KLRG1, MYDGF, IFNG, STRADA, LILRA4, S100A9, IL22RA2, RORC, IKZF2, SOS1, PDPK1, IL13RA2, MTMR14, TLR10, AMBRA1, IL10RB, SLAMF1, CTF1, IFNA8, PRKAA2, IL36B, IL3RA, CRLF1, CSF3, INS, PHF24, PLSCR5, TMIGD2, REL, CBL, MTCL2, IFNL3, TEX30, FOSB, DRAM1, SOS2, SOCS3, EEF2, CCND3, FCGRT, IL10, CCDC152, LCE3C, SPIB, CRLF2, HAVCR2, LILRB4, RPTOR, MOG, SCART1, OSMR, HNRNPUL2, TAGAP, VEGFB, FAM167A, IL10RA, CBLB, CD200R1, IFNK, PGF, JAK2, SIK2, MLANA, IL20, IL27RA, CCND1, STAM, EIF4A2, MYC, IL6ST, CNPY4, CD83, IL23R, SPRED1, LCE3D, IFNW1, PTGDR2, CEBPB, ANKFN1, CLEC4E, RICTOR, CIB1, PSG6, ZNF816, IFNA4, RPS6, IL23A, GIMAP1, PCNX3, IRF2, IGSF9B, WDR26, ZNF445, CAPN14, SOCS7, TYK2, ULK3, MAGEA6, TRAT1, PKM, LITAF, IL37, HIF1A, DEPTOR, IFNB1, IFNLR1, MICAL2, EEF2K, CNTFR, FRK, TREM1, QRSL1, GABPA, CD200R1L, IFNA5, IFNA17, TFEB, CCND2, IFNL1, NANOS2, RNF44, JRKL, LEPR, TBC1D4, MRC1, ITPRID1, PIAS4, TRIM69, DEMA1, NFIL3, JAK3, RHEBL1, IL2RG, ZKSCAN7, STAT2, IL26, SIGIRR, IL38, EIF4E, TIPE2, GATA3, CSF2, IL13, RB1CC1, EIF4EBP2, IL5, ATF7IP, PRR5L, IL22RA1, CNTF, EIF4B, EIF2B2, IL15RA, TMEM178B, LILRB2, PBK, DNAJC27, IL6R, ISG20, NCOA5, STAT6, IFNA14, GRAPL, ZC3H12C, IFNA2, MAF, GH1, VEGFA, JUNB, FAM131B, CD207, DEFB131A, PIAS2, RETNLB, LCE3B, GH2, PTPN11
Column: 12859_2020_3756_MOESM4_ESM.xlsx-Genes-Gene_name
Caption: the PALMER analysis, where the 185 known genes were used as constraints. Additional File **4**  Additional file 4. Identification of new pathway-modulating genes with 172 GO terms and 537 genes

Genes (227): CSF3R, CAPN1, PPP3CB, LIFR, DFFB, IL26, IL4R, PRKACG, CASP7, IRAK2, RELA, PRKACA, IFNLR1, TNFRSF10A, SOCS1, IL2, IRAK1, IFNE, IL2RG, TNFRSF10D, PRKAR2B, IFNA1, STAT4, SPRY4, EPO, SPRED1, IFNA17, PRKACB, CNTFR, PIAS1, CASP3, IL1B, IL10RA, APAF1, PRKAR1B, IL6ST, CHP2, SPRY2, ENDOD1, CBL, PIK3CA, IRAK4, STAT3, IL23R, JAK3, IFNW1, IL9R, IFNA8, IL22RA2, STAM2, PPP3R2, SOCS3, IFNA5, PRLR, PTPN6, CISH, CBLB, CSF2RB, PIK3R3, EP300, JAK2, TNFSF10, SPRY1, IFNA6, SPRED2, IFNGR1, MYC, IFNL1, SPRY3, IL9, MPL, TNFRSF1A, STAT5A, IRF9, IL12B, CHUK, IL6R, IL23A, IL20, IL7R, IL12RB2, IL11RA, IFNA14, CTF1, PPP3CA, IL10RB, CSF3, DFFA, SOS2, PIK3CG, LEP, IRAK3, TNFRSF10B, PIAS3, BAX, TNF, IL7, CFLAR, IL3, CCND2, GRB2, CYCS, IL13RA2, IL12A, IL20RA, CLCF1, IL10, AKT1, CBLC, ATM, IL5RA, IL21, CASP9, FADD, IL20RB, LIF, PIAS4, CCND3, TNFRSF10C, IFNK, IFNAR1, TRAF2, CSF2RA, JAK1, IL3RA, IFNA10, NFKBIA, IL21R, IL15, CNTF, OSMR, OSM, IFNA7, IFNGR2, EPOR, PPP3R1, IFNL3, TYK2, EXOG, IL2RB, IFNA16, TP53, GH1, IL6, IL22RA1, GHR, XIAP, AKT2, MYD88, CSF2, ENDOG, IFNB1, STAT5B, CREBBP, IFNAR2, IL4, LEPR, CCND1, IKBKG, TRADD, RIPK1, PRKAR1A, IFNA4, STAM, IL13, TPO, BAD, SOCS7, IFNA2, IFNL2, IL24, IL13RA1, PPP3CC, CASP8, CSH1, CAPN2, PIK3R2, STAT6, SOS1, PIK3R5, AIFM1, GH2, PIK3CB, BIRC2, IFNA21, CHP1, IL19, IL22, IL1A, AKT3, NGF, NTRK1, PRKAR2A, SOCS5, PRKX, PRL, IL1R1, PIAS2, IL11, MAP3K14, SOCS2, BCL2, PTPN11, IL5, PIK3R1, CRLF2, NFKB1, BCL2L1, FASLG, PIK3CD, PIM1, TSLP, IL2RA, IL12RB1, IKBKB, STAT1, SOCS4, IFNA13, IL15RA, BIRC3, IFNG, STAT2, IL1RAP, BID, CASP6, FAS, CASP10
Column: 12859_2020_3756_MOESM3_ESM.xlsx-Genes-Gene_name
Caption: cut-off = 0.1 with 196 GO terms and 227 genes (Fig. 4; Additional File **3**)  Additional file 3. Disjoint gene assignment between pathways with 196 GO terms and 227 genes

Paper: PMC7532116
